Paper: PMC3702465
Source: Rummagene, which extracts columns of genes from supplementary tables. Genes are given as human symbols even where the study used another organism, and not in the table's order.

Column: 1752-0509-7-49.nxml--The_proposed_method; 1752-0509-7-49.nxml--Unnamed_2
Caption: was used to train the proposed method, and CGCSet was used for evaluation. Table **2**  Ranking performance comparisonGeneRB1EP300CCND1ERBB2NTRK3MAP2K4BAP1GATA3PBRM1ETV6SLC22A18
Genes (11): BAP1, CCND1, EP300, ERBB2, ETV6, GATA3, MAP2K4, NTRK3, PBRM1, RB1, SLC67A1

Column: 1752-0509-7-49.nxml--Symbol
Caption: was used to train the proposed method, and CGCSet was used for evaluation. Table **2**  Ranking performance comparisonGeneRB1EP300CCND1ERBB2NTRK3MAP2K4BAP1GATA3PBRM1ETV6SLC22A18
Genes (20): AKT1, AR, ATM, BAP1, BRCA1, BRCA2, CASP8, CCND1, CDH1, EP300, ESR1, HMMR, KRAS, NQO1, NQO2, PBRM1, PHB1, PIK3CA, RAD51D, RB1

Column: 1752-0509-7-49.nxml--Symbol_1
Caption: was used to train the proposed method, and CGCSet was used for evaluation. Table **2**  Ranking performance comparisonGeneRB1EP300CCND1ERBB2NTRK3MAP2K4BAP1GATA3PBRM1ETV6SLC22A18
Genes (17): BRIP1, CHEK2, ERBB2, ETV6, GATA3, MAP2K4, NTRK3, PALB2, PPM1D, RAD51, RAD51C, RAD54L, RB1CC1, SLC67A1, TP53, TSG101, XRCC3
